Paper: PMC12657087
Gene lists read by software from the paper's tables and supplementary files (Rummagene). Names were converted to human gene symbols, whatever the organism studied; row order is not kept.

Column: MI2025-8054886.nxml-Table_2-TLRS
Genes (10): TLR1 TLR10 TLR2 TLR3 TLR4 TLR5 TLR6 TLR7 TLR8 TLR9
